Gene lists read by software from the paper's tables and supplementary files (Rummagene). Names were converted to human gene symbols, whatever the organism studied; row order is not kept.

Genes (5): ADCY6 CD40LG GPR12 MRPS26 PXMP2
Column: 12859_2025_Article_6232.nxml-Table_3-Hub_genes

Genes (6): HCFC2 NDC80 PINX1 SLC49A4 SPATS2 UBTD1
Column: 12859_2025_Article_6232.nxml-Table_4-Gene

Paper: PMC12288212
